Paper: PMC4547149
Source: Rummagene, which extracts columns of genes from supplementary tables. Genes are given as human symbols even where the study used another organism, and not in the table's order.

Column: 1753-6561-9-S6-S2.nxml--Asthmatic
Caption: As shown in Table **1**  miRNA-mRNA pairs for obese visceral exosomes and nonasthmatic or asthmatic fibroblastmRNAACVR2BDENND1BELOVL3ERBB4FAM123CFAM169AFAM84BFIGNGNAI1HDXIGF1LRCH1MAGI2NRN1NRSN1ODZ2PAK6PLXNC1PPARGC1BPRUNE2SLC25A18TFCP2L1TINAGL1TPD52TRIM55ZC3H6ZDHHC21
Genes (32): ACVR2B ADAMTS18 ADRB1 AGAP1 CACNA2D1 CAMK2A CD4 CDX2 CECR2 CEP68 CLASP2 CUL3 DOCK9 ESCO2 FAM120C FAM169A GABRA4 GCNT4 ID4 KIF21B MOB3B NEUROD1 PIKFYVE PTF1A SAMHD1 SERINC5 SLC25A32 SOCS7 STX1B TET2 TMPO USF3

Column: 1753-6561-9-S6-S2.nxml--Unnamed_8
Genes (27): ACVR2B AMER3 DENND1B ELOVL3 ERBB4 FAM169A FIGN GNAI1 HDX IGF1 LRATD2 LRCH1 MAGI2 NRN1 NRSN1 PAK6 PLXNC1 PPARGC1B PRUNE2 SLC25A18 TENM2 TFCP2L1 TINAGL1 TPD52 TRIM55 ZC3H6 ZDHHC21
